Paper: PMC5342181
Source: Rummagene, which extracts columns of genes from supplementary tables. Genes are given as human symbols even where the study used another organism, and not in the table's order.

Column: pone.0167730.s002.docx-4-D1; pone.0167730.s001.docx-4-D1
Caption: Xiacheng District (Detailed survey questionnaires in Chinese and English are provided in S1 and **S2**)  Health questionnaire for MSM (in English).(DOCX)  Click here for additional data file
Genes (7): ACKR2, CENPX, DIO2, DIO3, MAB21L3, UBA7, USE1

Column: pone.0167730.s002.docx-7-G1; pone.0167730.s001.docx-7-G1
Caption: Xiacheng District (Detailed survey questionnaires in Chinese and English are provided in S1 and **S2**)  Health questionnaire for MSM (in English).(DOCX)  Click here for additional data file
Genes (5): BAG6, C6orf47, CLIC1, GPANK1, MSH5

Column: pone.0167730.s001.docx-3-下面是一些你可能有过的感受或行为_请根据你的实际情况_指出在上周内各种感受或行为的发生情况_请填写以下_相应的数字_①几乎没有_不到1天_②有些时候_1-2天_③经常有_3-4天_④大多数时间有_5-7天
Caption: (CDC) of Xiacheng District (Detailed survey questionnaires in Chinese and English are provided in **S1**)  Health questionnaire for MSM (in Chinese).(DOCX)  Click here for additional data file
Genes (11): BBS9, C12orf57, C2, C3, C4A, C5, C6, C7, C9, PLAC8, SUPT20H
